Paper: PMC2911436
Source: Rummagene, which extracts columns of genes from supplementary tables. Genes are given as human symbols even where the study used another organism, and not in the table's order.

Column: v1.xml-Table_1-Human_gene
Genes (14): NRSN1 MYEF2 ICA1 MDGA2 AFF4 NSMAF NR4A3 PFN2 FAM184A GATA4 GPC6 RORA HS3ST3B1 ZAR1
